Paper: PMC3585881
Gene lists read by software from the paper's tables and supplementary files (Rummagene). Names were converted to human gene symbols, whatever the organism studied; row order is not kept.

Column: 1471-2164-13-727-S13.xlsx-tgu-mir-2954_miRTar_ensembl-Unnamed_4
Caption: SMARCA2, HMGB1, TNIP3, ZCCHC4, EAPP, RQCD1, MLF1, STAT3, ATF6, EZH1, and DEDD (Additional file **13**)  Additional file 13Predicted target genes of tgu-miR-2954  Click here for file
Genes (91): PLXDC2 GFUS RPS7 DDX31 ACBD3 SCAMP1 COX7C SKA2 TNIP3 C1QBP HAUS8 ROGDI ISCA1 ZCCHC4 ATF6 PRUNE1 ST8SIA4 RAB40C PDZD11 BICD2 CDC42SE2 SMTNL1 SLC29A4 PSIP1 NUP155 CASP9 HMGB1 CRHBP PTPRD VLDLR GPBP1 MLF1 PRL TTC1 DPH3 PAM FN3KRP EAPP TMEM208 MAMDC2 NEFM CNOT9 UACA PLEKHM2 TM2D1 CDC27 SLC7A1 NUDT16L1 SELENOK TLE4 CHSY1 DGCR6L PANK2 MYH11 COG4 HMGCS1 DEDD BCS1L ALDH7A1 ELAVL2 KANK1 HMOX2 USP15 STAT3 ARFGEF3 STOML2 GNG10 LCMT1 CAMK4 HEATR5B DALRD3 POLR1E DRG2 SMARCA2 MCF2 R3HCC1L PIGK MPC1 ACBD6 GRIN1 BTG1 ZFYVE19 GOSR2 SUSD4 QRSL1 PGRMC2 TBL2 CRIP2 EZH1 RICTOR IQCE
